Source: Rummagene, which extracts columns of genes from supplementary tables. Genes are given as human symbols even where the study used another organism, and not in the table's order.

Genes (11): CNOT1, CNOT2, CNOT3, CNOT7, CNOT8, DDX4, GSTM1, PCNA, SOX9, STRA8, ZBTB16
Column: develop-152-204557-s1.pdf-0-Target; develop-152-204557-s1.pdf-12-Target

Paper: PMC12401510
